Paper: PMC10870039 (part 3 of 7)
Gene lists read by software from the paper's tables and supplementary files (Rummagene). Names were converted to human gene symbols, whatever the organism studied; row order is not kept.

Column: ADVS-11-2307554-s007.xlsx-Table_4-Unnamed_6
Genes (1556): DTD1 CCT6A PDK3 DGKK CHAF1A CLSPN AMD1 FASTKD4 DARS1 KPNA2 RPS3 POGLUT3 NDC1 ADM5 UBA52 NME1-NME2 CHCHD4 RPL19 ADSL NOP2 KIF23 NEK2 TACC3 MTA1 SPDL1 THOC5 ANP32B SNAP23 CDK4 TCF7 RPL27A PPARGC1B PGAP2 VKORC1L1 DRC4 CDC123 MT1G GSTCD DAP3 CCNB1 CALM3 MYCBP TICRR ALDOA UBE3D EXOSC3 NECAB2 NOP14 RPL27 DTYMK RNASEH1 CCDC124 MRPS18C COX7B CALM1 ARF1 SEM1 RPL10A TAFA4 CASP8AP2 SLC2A14 MAP2K3 MCMBP EEF1D PPP1R14B MMAB ICAM3 GEMIN5 TRA2B NOLC1 HAT1 SLC7A5 NOP56 CEP78 CDC6 NHP2 TAF10 GPR3 NSMAF PSMA7 TENT4A SLIRP PHF5A TCF3 RIOX2 BANF1 RPL13A HMMR CTSV PRMT1 ZWINT DNAJC9 PCBD1 MRM1 RDH13 LRRC51 POLR1E HNRNPL SLC5A6 CCDC88C MYDGF SNRNP25 MTCL2 FARS2 RABL6 EBNA1BP2 TRMT1 MRPL37 CD83 MRPL21 MCM2 PFDN2 STX8 KARS1 DUS3L BUB1 EYA3 RANBP1 CDCA3 DDX1 CLMB KXD1 RPL18A QRICH2 CALR VCAN SLC25A5 CA2 SERF1B TFAP4 COXFA4L2 NOCT TMEM107 RPLP2 LSM3 CHCHD3 MKNK2 KIF20A LDLRAD3 GTF2H2 EDRF1 MAGOHB B3GALT2 EIF5AL1 MRPL24 ITGB3BP FTSJ3 GADD45GIP1 LDAH CFAP298-TCP10L MDC1 PPA2 PRB3 LRP8 MRPL12 VDAC2 SLX9 DFFB SUV39H2 DBF4 HILPDA MYCN NAE1 RRS1 MRPL9 MPHOSPH6 EXTL2 ITPRIPL1 PLEKHO1 SNRPC RFWD3 PPP3CB ST3GAL4 ARL4D STEAP1 IRAK1 XRCC5 PSRC1 VWCE BHLHA15 CHLSN RPL10 PRDX6 ANXA6 KYAT3 NOP16 TRIM28 TUBA1C EIF3J NCOA5 G6PD RBM3 STIP1 TIPIN DHX37 GCFC2 RSRC1 TPRKB NMT1 PLRG1 RFC4 FEN1 ZNF721 EXOSC2 RUNX1 ST8SIA5 CMTM7 TCERG1 ATAD3B ADAMTS1 RPL38 CBX2 HPRT1 SLC2A4RG RPGR RPS7 SRRT RRP12 HSPA4L NUFIP1 HPF1 FLAD1 PDCD2L SPRED1 FERMT1 NACA DAZAP1 BOLA2B BCCIP NOC3L BRD9 EEF2KMT ITGA2B SMARCC1 RRM2 ATAD5 PRKX TRMT61A CYC1 GINS1 PCSK9 TTC4 RPL14 ARHGAP11A UBA2 PTGES2 MCC NOC2L MCM4 RNF126 MCM8 ADCY3 WDR3 GPR157 CCDC183 DGKZ RBM12 POLR1C MYC TTC27 PMM2 DKK1 NUP188 MRPS15 FARSB HARS1 PPAN EMX1 RFC5 KIF4A HSPH1 MAGOH RAD51 EIF2S1 SH3BGR FIG4 TRABD2A MRPL39 HSPA5 DDX47 TEDC2 TGFB3 TKT ISG20L2 PPRC1 UBE2T CHST13 SFXN2 DIS3L SEMA6A TEDC1 RPIA DNA2 DDX41 TERB2 HMGB1 HGH1 PLK1 IDE WDR43 KIF18B TOMM5 PSMD11 ERCC8 PREB TWNK GPATCH4 PMF1-BGLAP EVL FBL MRPL22 RSL24D1 BOLA3 TDP1 CDCA2 MBD2 LSM6 YRDC UQCC2 THOC3 NIPSNAP2 CSF1 TMPO VANGL1 GEMIN4 PAICS RTRAF PLK4 ATG3 ARL6IP1 LSM4 GAL SMC1A AUTS2 PTDSS2 PARP2 LYRM4 TFB2M SACK1D SCGN DDX51 FGA COQ3 RBMX CATSPERZ PARL SAP30 NR6A1 ANP32E PGK1 IPO9 WDR4 RPL3 TAF15 PIK3C2G CCT7 ZNF587B TBL3 SRSF1 LIMD2 PCOLCE2 NUDT15 RPL36A NME1 CANX PSMB7 ITIH4 SRBD1 PDIA3 CHKA SCLT1 MAK16 AARS1 PKDCC SF3A1 BCL7C SUV39H1 PTPMT1 RPL8 SLC6A8 NUP37 RBP2 TRAF5 GPI RPS4X RCN2 ABCF2 KIF7 DUS2 UBE2C RPS2 CCNF HSPE1 DCPS SSB PFAS PPM1F RPL6 HMGN2 DNAJA3 KANK4 NOP58 HDAC7 HIBCH ERH RHBG MRPL30 TRAP1 EIF3M KIAA1586 NDUFAF3 PLGRKT CHRNA5 C11orf24 POLR2E CPSF3 XPO4 POLR3K TMED7-TICAM2 CCDC43 HMGB2 INTS1 UTP6 NLN RAP1GAP2 PIP4K2B FABP5 NUTF2 SERBP1 REEP6 RPP21 RPSA NUP85 GCDH TSR1 SF3A3 CTNNBIP1 ZC3H15 GLRX3 PRR11 NT5DC2 RPS3A L2HGDH SLC25A43 KCNE3 POLA1 PRDM15 EIF4A3 ILK RIMKLB TDRD3 RPP40 TBCD PTTG1 ACSM2B NVL BYSL UCHL5 AURKA MRPS26 DNAJC24 POLR3H MND1 PRPF38A SPA17 RPL34 HACL1 TOMM40 FLNA FUBP3 GPAA1 LRPPRC BCL2L12 CDC25C TRMT61B RBL1 FGFRL1 RCC1 SAPCD2 URI1 PCCA TLCD1 WARS1 FAIM NAA50 THOC7 NCAPG MANEA TRIM24 SKP2 TIMM50 ETV4 RPL18 TEX15 BRIX1 MRPL18 NAT10 IFT57 SUGT1 LPAR3 CKAP2L POLR1A EIF3K NIP7 CLUH EFHD1 TP53 SNRPE FOXN4 RPF2 TUBB8B H3-3B MYH4 HMGA2 HOXC8 RAB28 MED26 GLI4 SAAL1 STUM SNRPA TTC7A MKI67 PTPN18 PTPN2 ROBO1 SSU72 RPS20 HSPBP1 EIF4E2 JPT2 DIMT1 DOC2B KHSRP EXOSC7 CKMT1A SRM WDR5 HMGA1 TMEM258 BAIAP2 XPNPEP3 MYBBP1A RPS11 NUP93 IQGAP1 ROMO1 HJURP SRSF2 E2F8 NDUFAF4 ABCC4 ANKS6 SLC16A9 TOMM6 TMEM141 RAB5IF MECR ALYREF SNRPB CENPP SRSF3 TAGLN2 UBE2D2 DBF4B PABPC1 ADISSP AFF2 HMGN1 KLF15 PSMB6 GLE1 MTHFD1L HSPD1 TUBB QTRT2 CHCHD10 SGSM1 NUF2 LOC102724159 IARS1 WIF1 E4F1 PPIH NFE2L3 FBXO21 GTF3A FAH DCTPP1 LIN52 TAF9B PYCR3 KDM1A NUCLEOLIN GSTZ1 NAB2 MPV17 PTGES3 DESI1 ZNF138 SLC6A6 SSRP1 SLC25A22 SRP72 NRP2 NES ARHGAP19 CCNJ TTC39B DEPDC1 MRPL3 SPATA17 UBE2S SRRD CENPT SDF2L1 SMYD5 SPOCK2 IFT88 PSMC4 TAF1D RPS12 ADAT2 OTULINL KCTD15 PDK1 CCNE1 CENPX RPL15 TOMM22 EIF4EBP1 RPL37A AREG MRPL11 PPIF LAMB1 NACC1 MED30 SH3GL1 RPL37 EIF6 ECSIT INHBB SLC25A19 FXN EMC8 RPS25 RPS5 ERCC6L LARS1 ITIH2 IFRD2 HAUS2 RPS15A PRKAB1 GTPBP4 PINX1 RPS28 NIBAN2 DHODH CINP ASDURF CDC25A NDUFAF2 CENPI STEAP3 MXD3 RRP1 PRMT5 RPL9 SNRPA1 UQCRC2 DLAT PTGDR2 XRRA1 CENPE CENPV PSMC5 PUS1 SLC19A1 ANKRD16 GALNT16 DYM SHCBP1 PSME2 SMIM20 HNRNPM ANO4 SLC1A5 FH NOPCHAP1 NR4A2 GNB4 PFDN4 FARSA OTUD6B NHLRC2 SLC16A1 IL12RB2 AHSA1 CHAC2 SLC25A29 EIF1AD EIF5A GGCT MT1E XRCC2 KCNG3 METTL26 MRRF EIF2D ORM2 CCT2 BORA SSBP1 ANXA1 SKA3 PYGO1 AUNIP ARL10 HCAR3 DIS3L2 CDIN1 SACS C12orf75 RPL13 TMEM52 POP1 MAD1L1 OIP5 MARS1 NEIL3 SURF6 GRWD1 CEP152 FAU TBL2 FAM171A2 CMSS1 UPP1 SRPRA FAM216A SAE1 SNU13 PSMA3 RPL23A SMN2 IGF1R CCT3 USP16 RPS10 STRIP2 APRT MTFR2 XRCC3 MDH2 PTBP1 CSE1L PEMT PAGR1 MRPL1 UBE2V2 FAM120A RPS21 MRPS2 C12orf56 MRTO4 CDH6 RHOB RPS15 RPS27A PRPF19 KIFC1 VARS1 MSTO1 METTL3 MT1F SLC2A8 IPO11 BIRC5 SUPT16H MT2A CRISPLD2 PSMA5 CD99L2 SLC7A1 ADGRG5 CDKN3 NME4 NDUFS5 ABI2 ATAD3A TUBG1 DDX54 RPL41 XPO6 YARS1 DARS2 PSMD7 BTF3 TIMM8A GNPNAT1 BLMH HYPK FMNL3 WDR27 EEF2 ATP6V0A2 CCDC167 HMGB3 RAMP2 SPC24 RPL35 IMPDH1 DDX18 ZNHIT6 RASD1 LSM7 CIBAR1 PPAT CDRT4 HDDC3 NUDCD1 SNRPD2 YBX1 CNN2 PRR5 TRAPPC2L NIFK BID RGS2 DDX56 SLC25A17 EGFL8 DPAGT1 POLD2 AHCYL1 UQCRB METAP2 RPAP2 ADK LIMK1 CEP128 SLC10A4 PUM3 PMP22 TTLL12 HCAR2 GOLGA7B RPL11 FSTL1 TMEM268 TIMM21 RRP7A LAMA4 RPS27 NUDT1 HNRNPDL GTF2F2 PCDH17 SORD EIF4H RPL29 RPS16 LHX1 NME2 PA2G4 KIF11 HSPA14 PACSIN3 RBIS BCAS4 RPL30 TMEM200A PPID FASTKD5 GINS2 ARHGEF40 HNRNPC RABGGTB PTCD3 NLGN2 RPL26 NAA15 CLN6 MRE11 GATAD2A HNRNPH1 DNAAF5 KPTN ZNG1E UCHL3 NASP WDR75 FAF1 CDCA4 C8orf88 PTMA HRAS LRRIQ3 RAD51AP1 ROBO2 DNMT3B TRNP1 TFEC NANS RPL39L POLD3 ARL2 UBA5 EMG1 KCNJ14 OPA1 RSL1D1 RPL32 RBM38 CARM1 CRTAP GABPB1 SET ATP5MC3 SMIM19 PHB2 SGO2 RRP9 GANAB HNRNPA1 KIF20B RSKR SLC16A6 LMO4 FKBP4 CENPF VSIG1 OGA CENPA SPTBN2 CCDC138 EXOSC5 ENY2 APOO ITPA DNAJC11 CDC20 CCDC59 ODF2 GNL3 REXO1 ASF1B SURF2 AFF3 SIX2 SPAG5 PARP1 CD38 MAP2K2 JPT1 NPM3 CHSY1 LRRC59 ALDH1L2 EEF1G LOC128706665 MTHFD1 AMOTL1 ACTR5 EAF2 EIF2B3 TMEM39A LYAR VRK1 SMN1 ALDH1B1 RPL39 RPS13 STXBP3 GAPDH RBFA PPIL1 AP1M2 NUTM2D LMNB1 AURKB IMPDH2 MTHFD2 ACTR3B UTP4 EMID1 RPS17 EIF4A1 DLGAP5 TMEFF2 RALY RPE SNRPF NAA10 ARHGDIA MIX23 IPO4 ETV5 ATXN7L1 STX2 RFX1 MSH6 KIF15 RPUSD4 PGLYRP2 LOC102724594 SLC22A7 PGAM5 GSDMB NSA2 NUP107 MCM7 IFRD1 CDX2 CCNA2 RPL7A SEH1L BOP1 CDK2 RPS14 CCT5 RUVBL1 GINS4 IGFLR1 CYP2S1 CPNE2 UTP14A SMOX NCAPH CLNS1A RPL12 TUBE1 LARGE2 GCSH FDXR RBM17 RPS26 ADH4 PAM16 AGR2 PHB1 CKS2 ZNG1B CKS1B PIN4 E2F7 CSTF2 ZW10 SEC23IP ANXA4 SYT2 CWF19L1 IFT56 HNRNPD UTP20 KNSTRN ENTPD1 STK33 HSCB POLR3G ILF3 RITA1 C2CD2 MPPED1 EPO STIL ABCE1 UBAC1 WDR12 ATRIP NOL12 PDCD11 RFC3 MDK LMNB2 NRG1 RRP1B SIPA1L2 TBC1D31 GPN3 PBK POLR1G CSTF3 MRPL35 KIF22 UNG RPS6 PDCD5 PNPLA4 POLR2D RILPL1 PDE3A CDT1 NUS1 CCNB2 NDUFS6 COL26A1 ARHGEF39 RNPS1 RBBP7 AKR7A2 SRSF9 NOB1 ADAMTS9 LONP1 C11orf98 RMND1 SNRPD1 UTP11 RRP15 FADS1 INCENP PNO1 ENO1 KLF2 MCM10 TPI1 ANG RAP1GDS1 PSMD6 SPSB4 MAD2L1 MANF CA12 CCNB3 MRPS5 RPL22L1 RRAS KIF21B FGG RPL35A SPCS3 ECT2 DAB1 UBE2I UTP18 SKIDA1 BCAT1 TPCN1 ZNF511 MECP2 MMS22L OCA2 EXO1 RPLP0 BMPER SFPQ DPH6 PES1 PSAT1 TATDN1 VPS16 TUBB6 PODXL2 CACYBP LSM8 MT1M ALMS1 EIF3I SMC4 COA4 POP7 NOL8 DLK1 EIF3E ITGB1BP1 TRIR STIMATE-MUSTN1 DSCC1 NOL6 PAK1IP1 PRKRA GXYLT2 IPO7 STXBP4 RPS6KL1 ATP5MC1 GYG2 DHX9 NUP35 SF1 OPLAH SNRNP48 HAUS7 CHCHD6 CCT4 YARS2 PSMG1 TBC1D30 BACC1 INTS8 SNAPC1 TRDMT1 FAM107B IPO13 PRPF31 ADM2 AK6 PRTG MIURF YWHAQ DCUN1D5 PIF1 CPN2 TOP2A ZRANB2 ELOF1 PRELID1 ACSM2A FSCN1 ENDOD1 CDCA7L NPM1 LTV1 KITLG SAMM50 CAD TRMT112 SSR3 UCK2 CENPK HNRNPA1L3 EIF3B MAP7D3 CDC45 FTL CD55 TMA16 CARS2 NUDT5 HASPIN MARS2 HSP90AB1 GRHL1 URB2 RPL4 NUDC RELT MRPL48 ANAPC10 EIF2A NOL11 AATF PSMB2 SOCS1 BCAT2 PIMREG TXNL4A EIF1 RPS18 BUD23 PDIA4 DRG1 POLR2L MSH2 POMP PITPNC1 SKIC8 MRPL17 RBM14-RBM4 ANKAR RPL24 RPS9 TRNAU1AP CKB GLRX2 UHRF1 CPSF4 MTUS1 UQCRH GNAZ KATNB1 PSMD14 MRPL15 AVEN HYOU1 RGMB PRPS1 B9D1 PABPC4 SSR2 RGS9 THOC1 GOLM1 CCDC86 GJA1 HSP90AA1 CDADC1 MEA1 CHEK1 C1QBP GNL2 TCP1 AKT1S1 RCN1 PSMC3 GNG4 RPLP1 PRTFDC1 RARS1 ZNF496 CDCA7 RBM8A FBXO5 RACK1 IMP4 TUBA1B RPL5 RPS23 GTPBP6 H2AZ1 TFDP1 RFT1 TTK MAGT1 MRM2 NCAPD2 PRMT3 MCRIP1 ADAM15 PLTP F3 RPL21 EEF1B2 HEATR1 RDX ATR RPS29 CA8 RPS24 CCDC163 DYNC1LI1 USP13 RNF138 LDLRAP1 ST3GAL3 SLC2A1 NOL7 ANLN RPS8 PNPT1 MRPL51 GEMIN2 CD302 ECHDC3 E2F5 CCT8 RUVBL2 CD68 CMC4 RIOK1 KIF2C DDX21 EIF2S2 RPL36 LZTFL1 FANCM DHX33 LAS1L PACC1 POLR3B ADAM28 NSMCE1 RPL17 PDLIM3 CUL5 CDK2AP2 PSMB4 ORM1 DKC1 AKR1D1 TCOF1 METTL4 TCIM AIMP2 KRT23 NOL10 PNRC2 TIMM10 DNAJB5 DDX10 MZT2B KPNB1 LYRM7 H2AZ2 HSPA8 KAT2A SLC35D4 LGI2 TSPAN4 STRAP MELK TRIP13 TNFRSF10D DNAJC2 CENPO STOML2 ZNF551 TRABD SRA1 COPRS RPL23 HAL EZH2 HSP90B1 SNRPG HNRNPAB BEND6 FANCA XPO5 TPX2 COPS3 NUCKS1 RPL28 CEP55 MOCOS WDHD1 FIRRM POLR1B DDIAS NLE1 AGAP1 THOP1 EXOSC1 MSANTD2 PFDN6 EXOSC8 CDCA5 CMTM3 ETNK1 MARCKS ANKRD52 PSIP1 DHRS4L2 MRPL23 SKA1 SHMT2 GYG1 MPC1 PPIB SLC6A4 PARVA TAF1A CHEK2 NCLN CKAP5 MRPL58 RPS27L GLIPR1 IL32 ELP4 RASSF5 POLH CEP164 NAP1L1 RAN METTL1 DDX19A QTRT1 DPYSL5 PSMC1 NAF1 CENPU CPOX POLG SPATA13 NFATC3 MT1X WDR36 TLNRD1 PUS7 HNRNPU IPO5 CFTR CBX3 LGR5 RPL31 PSMD3 HSPA9 WFS1 GMPPB NKD1 MFAP2 RPN2 MT1A RRM1 SHE AADAT TROAP NR2C2AP TANGO6 AEN G2E3 CCDC137 PPP1R14A ENAH EIF5 ORC1 LDHA PRDM1 SNRPD3 NCAPD3 EIF3F NDUFAF8 CENPN TIMM44 CEP85 RHBDF2 UQCC3 AHCY LRRC34 PDAP1 ABHD18 SMARCD3 TUBB4B CDCA8 RBM28 ODC1 CENPW MTREX AGTPBP1 GAR1 CTU2 TIMM9 PPA1 B3GALNT1 TYMS PSME3 FGB RAD54L COL2A1 TCHP CYCS MRPS17 ILF2 NUP54 COPS6 SPC25 POLE3 HK2 RPL7 DNPEP HDHD5 PYCR1 BUB1B GMPS TMSB10 RPS19 SLC25A6 C4orf46 PSMD12 HSPG2 CDK1 NCAPG2

Column: ADVS-11-2307554-s007.xlsx-Table_4-Unnamed_7
Genes (1553): EIF4A1 ZNF721 ARF1 KXD1 KAT2A PUS1 ROBO2 CHKA EEF2KMT HSCB DCTPP1 PRDM15 RPL37 SAPCD2 RPL5 B3GALT2 ALDH1L2 DDX18 EIF4EBP1 DAZAP1 TOMM22 METTL4 FASTKD4 SRRD FARS2 BCL2L12 RPS8 RRP12 NFATC3 TCP1 HIBCH MARCKS UQCC3 CDC123 EIF4H RAD51 XPO6 RPS2 BOLA2B CCNB1 ACTR5 NEIL3 MKI67 CHST13 MRPL30 TCIM FXN ANKAR SEM1 PPA2 IGFLR1 ZRANB2 ATP5MC3 GSTZ1 SRBD1 DHX33 EIF5 NLE1 GOLM1 PRKAB1 BHLHA15 STRAP C11orf98 NDUFAF4 PCSK9 NOP14 CENPE LSM4 RPL30 RPS21 RIOX2 CDH6 GOLGA7B TEDC1 SPDL1 GINS1 SURF6 DPYSL5 NUDT15 SPOCK2 KCTD15 SPA17 LSM8 MT1G COA4 ERH MRPL11 RPL36 MMAB PPM1F CARS2 TENT4A PMF1-BGLAP HNRNPD MELK MRPL37 CPOX TICRR TMA16 PSMC1 CMSS1 POLR3G PPP3CB AFF2 FADS1 RBM14-RBM4 PRR5 SPC24 EIF3E RSL24D1 METAP2 BOLA3 TIMM8A SGO2 SRSF2 LRRC34 TAF9B XPNPEP3 CDC45 MRPL17 GTF2F2 MAGOH NT5DC2 TMEM39A LIMD2 BCL7C DNAJC24 WDR43 NDUFAF2 SNRNP48 PSAT1 DDX51 ARHGAP11A ZNF551 PSMD12 RPS6KL1 RPL21 DBF4B MYCBP PHB2 DTD1 KIFC1 SLC19A1 LZTFL1 MTFR2 HAL OIP5 EIF3B CLN6 MPHOSPH6 NCAPG2 TDRD3 RALY ANAPC10 LGI2 HYPK MPPED1 STEAP3 EXOSC1 UTP20 CHEK2 STX2 RMND1 PPIB TUBB4B PTMA RPN2 GMPPB C2CD2 TMEM107 AARS1 NRP2 MRPS2 SH3BGR GLIPR1 NOP58 SKA3 EEF1G TRABD CINP NR6A1 TUBB NAE1 PPIH UBE2I HYOU1 PSMC5 KIAA1586 TOP2A GJA1 TRNAU1AP EIF4E2 COX7B MANF LRPPRC SAP30 RUVBL1 ILK PYGO1 HMGB1 BMPER LSM3 MPC1 LDAH EXOSC2 EXOSC5 ADM2 CKS2 RPL32 SYT2 HSPA14 PFDN6 SACS COPS3 CDCA3 NAA50 AKT1S1 CCDC138 PDLIM3 BANF1 SH3GL1 RPL9 RPS6 SRM RPS11 COQ3 YRDC NUP37 NOL6 RPL38 PDAP1 RBM8A CTNNBIP1 MCMBP HSPBP1 TUBB8B TSR1 STEAP1 DFFB SLC16A1 MYBBP1A SNRNP25 SMC1A PRPF19 BRIX1 NKD1 RAD54L PSMG1 PDK1 PYCR3 CSE1L ARL10 MRPL21 RPGR HCAR2 SLC25A6 EIF5AL1 RPL14 IRAK1 AADAT BID ITGB3BP DLK1 SPC25 ADK CCNJ SLC2A1 CYC1 RNPS1 TKT HMGN1 TMEM52 H2AZ2 IMP4 PLGRKT ITGB1BP1 PNRC2 TTC4 LMNB1 EBNA1BP2 CD38 RFC5 NAB2 SPATA17 THOC5 CENPO ABCC4 FTSJ3 CLMB SNU13 POLD3 CENPK EIF3F RPL23 DCUN1D5 DNA2 SLC35D4 TAF1D PABPC1 TAF1A NUP93 CSTF3 SAMM50 BCAS4 MRPL48 TAF10 CKS1B NCAPD2 SRRT RPS27A TCERG1 RPS23 FMNL3 CYP2S1 PSMD6 DKK1 RPL27A HNRNPL CENPU HASPIN PLTP AURKB RACK1 PIMREG SUV39H1 EYA3 GABPB1 RRP9 KANK4 KLF15 GEMIN5 DLAT TMEFF2 MYH4 HSPD1 PTCD3 PNO1 KIF22 NUTM2D POLR1G HSP90B1 PIF1 RPLP0 EMID1 LARGE2 PPAN ATAD3A NUP107 PRTFDC1 ENTPD1 CAD HPF1 TRMT61B FBL LOC102724594 GCSH TUBE1 TPRKB HOXC8 FIRRM NIPSNAP2 RPL31 PODXL2 POLG PTGDR2 WDR5 PRKRA IPO11 GLRX3 MSH6 NACA PDCD5 ADM5 VDAC2 RFX1 VWCE CDCA7 POLR1E GRWD1 CLNS1A SNRPC RPS19 TROAP TFEC FANCM RAMP2 HSPA4L AK6 RASD1 SCLT1 TRAPPC2L AKR1D1 GPAA1 SLC7A5 EEF1D MRPL23 FSCN1 ANXA4 TTC7A KIF20B DDX19A KIF15 PPA1 MTCL2 RPL22L1 UHRF1 NOL8 CEP55 RPS20 RRAS GNL3 RPLP2 CHCHD10 UBE3D DRC4 TPX2 NUP54 IFT56 CHLSN NME2 SNRPA1 FAH RPS26 RBBP7 EIF3J HNRNPU MRPL1 POLD2 CDCA5 XPO5 PIK3C2G SLC25A5 MRRF MSTO1 EMX1 EGFL8 PAM16 STXBP4 ENDOD1 GAPDH CACYBP HSPA5 TIMM44 NME1-NME2 LARS1 TEDC2 E2F5 RPS27 KRT23 TLNRD1 ADSL UQCRB TOMM40 NLGN2 MXD3 HAUS7 CWF19L1 FTL CA8 RPS13 AVEN SNRPD2 RPL10A NCLN TIMM10 DPAGT1 AGR2 GRHL1 MRPL24 L2HGDH AMOTL1 MECP2 ADISSP EEF2 CEP85 DPH6 CCDC43 STIMATE-MUSTN1 CCDC124 NUP188 RPUSD4 FARSA TERB2 RPL3 ANP32E CATSPERZ PAGR1 SSB CBX3 HSPH1 FBXO21 APRT RBM38 CENPF H2AZ1 HNRNPA1L3 MRPS17 TRABD2A LAMB1 PFDN2 C1QBP CD83 CENPN GLRX2 RPF2 CASP8AP2 CPN2 SDF2L1 RNASEH1 RBM28 PSMA3 TTK ST3GAL4 INTS1 CBX2 TRAF5 PSMD11 THOP1 XRCC3 QTRT2 PAICS TUBB6 MT1M H3-3B LDHA WIF1 BIRC5 EEF1B2 RBM3 TRDMT1 PDIA4 DYNC1LI1 SRSF3 WDR27 POLR1B RPL24 NOP16 CALM1 SLC6A4 MDC1 CTSV IPO5 NPM3 NAF1 SMOX CCT4 MEA1 RABGGTB UTP11 TBCD CENPA RRM2 YWHAQ ANKRD16 NES TUBG1 KPNB1 MDK CENPP HK2 TCF3 YARS1 MMS22L TFDP1 MAK16 POLR2D UBE2V2 GINS4 PPIF FGA TIPIN SCGN CPSF3 SLC25A43 G6PD CDK4 SNRPD1 ECSIT NUS1 ZWINT SUGT1 RFT1 TOMM5 CALM3 HGH1 NDUFS5 COPRS MAGT1 NUDT5 CDKN3 RPL17 GPI BUB1B RPL19 RIOK1 MRPS5 RILPL1 PTDSS2 SF1 PDCD11 HSPA9 HMGA2 ECT2 SSRP1 TATDN1 FANCA SRPRA DHX9 PAK1IP1 TMEM268 TCOF1 LIN52 MRPL35 DDX21 PUM3 HMGN2 CMC4 XRCC2 DDIAS RDX GYG1 NME4 MFAP2 OTULINL PNPLA4 SFPQ RPS4X CCNF DUS2 IPO4 DDX47 ADAMTS9 NIP7 SEMA6A PDK3 SGSM1 TRIR ENO1 FBXO5 RPS24 OGA CKAP2L PINX1 NCAPH NOP2 RPP21 TRMT112 E4F1 VCAN NUF2 KPTN POLR3B YBX1 FH FLNA JPT1 POLR3K RPS7 CARM1 SNRPG RPL13A ICAM3 IL12RB2 MRPL3 RRP1B RPL7 SMYD5 MTHFD1 IFRD2 PSME2 PFAS PTPMT1 PSMC3 PMP22 ATAD5 NMT1 PTGES3 PSMD7 SACK1D AGAP1 TLCD1 NDUFS6 TRNP1 CCNE1 ENAH MRTO4 RPL4 RITA1 DNAJB5 GPN3 ALDH1B1 BCAT1 PCBD1 CCDC137 ISG20L2 E2F7 HAT1 RPL35 GNB4 CYCS MZT2B EIF2B3 PDCD2L SUPT16H TMEM200A GTPBP6 NCAPD3 SAAL1 RPS5 SFXN2 VANGL1 DARS1 ANO4 STK33 EIF2S1 IMPDH2 CDK2 LSM6 UNG FLAD1 DNAJA3 SSBP1 INCENP DGKK DDX1 SMIM19 RPS29 CDCA7L APOO RPP40 ACSM2A DYM NUCKS1 POMP CCT8 MAGOHB RFC3 POLE3 ITPA KIF21B CSTF2 TCF7 ATR SNRPB CNN2 ROMO1 GGT1 MAP7D3 EAF2 DDX56 RGS2 SLC6A8 COPS6 PSRC1 NAP1L1 FAU TIMM21 REXO1 AGTPBP1 EMG1 WFS1 EDRF1 MRPL18 FAIM WDHD1 RNF138 RIMKLB AREG WDR75 FAM171A2 ARHGEF40 POLR3H GXYLT2 MTUS1 ZNF587B CDC25C HCAR3 TBC1D30 HSP90AA1 TDP1 MED30 QRICH2 LGR5 PRDX6 TRA2B DGKZ OCA2 EIF3I NUP35 EIF3M RUVBL2 NOB1 AHSA1 ZNG1E DHX37 FASTKD5 KATNB1 RPS14 CHCHD6 SLC10A4 DDX10 NCAPG OTUD6B FGFRL1 PPARGC1B EIF2A RRP1 GPR157 POLR2L COL2A1 NUCLEOLIN DESI1 CDADC1 KIF23 SERF1B ATP5MC1 SPAG5 UPP1 UBE2S ZNHIT6 RELT SLC25A29 DRG1 NOL12 DSCC1 SLC7A1 MAP2K2 STOML2 ETV4 PLK1 CDCA2 SLC6A6 ACSM2B DNAJC2 HMGB3 ARHGEF39 RPL15 SPCS3 MANEA FERMT1 ODF2 EPO MRPL51 EIF6 GYG2 LDLRAP1 CCNA2 SRSF9 CDK2AP2 GALNT16 MTHFD1L TNFRSF10D SPSB4 MTHFD2 PCCA NOL7 KITLG PRELID1 FAF1 MRPL12 ACTR3B MOCOS HEATR1 KHSRP HSPA8 MED26 MAP2K3 DNMT3B CDC20 CCNB3 MAD1L1 CENPX NPM1 EIF1AD CDC6 TUBA1C DDX54 XRCC5 TMEM141 ILF3 UQCRC2 CEP128 BACC1 RPL39L RPL28 PYCR1 ROBO1 PDE3A LYRM7 DIS3L MPV17 EXOSC3 HMGB2 ABCE1 RPS28 ADAT2 LRP8 NSA2 RPS25 PFDN4 SLC25A19 NANS EIF4A3 PGAP2 PTBP1 SUV39H2 ITIH2 DCPS ZW10 TXNL4A MKNK2 RPL37A CD99L2 HDDC3 MIX23 GADD45GIP1 LMO4 EIF2D DHRS4L2 SLC1A5 RPS16 BCAT2 NIBAN2 RPL35A HPRT1 USP13 DTYMK RBFA PSMA5 MDH2 RSRC1 STXBP3 PCOLCE2 PGK1 HSPE1 CCT7 SAE1 SMIM20 CUL5 XPO4 RNF126 NOP56 SKA1 NOC3L MCM8 NSMCE1 HRAS STRIP2 CMTM3 NAA10 CPNE2 RAN LRRIQ3 DAB1 PARVA POLA1 LRRC59 CA2 MRM1 TBC1D31 EXTL2 NAT10 ZC3H15 SNAPC1 FOXN4 EIF3K SNRPE SIPA1L2 TFB2M ITPRIPL1 IDE GPATCH4 TRIM28 EXO1 JPT2 PIN4 ERCC6L HACL1 IARS1 RAD51AP1 PDIA3 RBP2 AIMP2 FDXR RPS3A WDR4 SLC5A6 NOLC1 THOC7 NVL SRA1 ADGRG5 PNPT1 RPL18 CCDC167 PRKX STX8 NSMAF AHCYL1 RAP1GAP2 UBA2 SLC25A22 PPID LPAR3 KARS1 SOCS1 SHMT2 ERCC8 FSTL1 CENPW CD68 COXFA4L2 RPS15 RPL39 RARS1 DLGAP5 KPNA2 USP16 C4orf46 GEMIN2 CD55 LMNB2 RPL8 C12orf75 GTF2H2 PPRC1 FGG IPO7 PACSIN3 RPS17 SLC2A8 GMPS AATF PSMA7 HMGA1 RPS3 INTS8 KDM1A SSR3 MSH2 NEK2 ODC1 LRTOMT GLE1 PUS7 BLMH RUNX1 ANXA6 ASF1B FABP5 NDC1 RBIS CCT3 EXOSC8 GAR1 GNPNAT1 RPL41 MSANTD2 THOC3 TTLL12 TSPAN4 PARP1 FKBP4 HNRNPM TIMM50 C11orf24 RPIA CKMT1A NOPCHAP1 OPLAH RAB28 ARHGAP19 GSDMB PEMT GEMIN4 NOC2L NR2C2AP TAFA4 ATAD3B CIBAR1 RBL1 TEX15 RPLP1 VKORC1L1 COL26A1 PRB3 MRPS18C POP7 METTL26 ANP32B WDR36 HNRNPDL NAA15 SRP72 SERBP1 ITGA2B E2F8 RFC4 ZNF496 CENPT HNRNPH1 MEF2B AFF3 ATXN7L1 UTP14A SNRPA TANGO6 POLH SLC22A7 NHP2 AUNIP PGAM5 RHBG HNRNPA1 NECAB2 NOL11 ATG3 ABCF2 DAP3 CCNB2 EMC8 TUBA1B NIFK NLN RASSF5 POLR1C ORC1 ABHD18 ANKRD52 PLRG1 EFHD1 TTC27 TAF15 RPE MTREX MRPL15 RPL7A AEN C8orf88 SKIDA1 PTPN18 TP53 SLC25A17 PSMB7 SET LAS1L CA12 NOCT UCHL5 LSM7 MRM2 ZNF511 GSTCD UBAC1 SEC23IP RBMX RPL34 FAM120A XRRA1 EIF5A TPCN1 KIF2C BUD23 RPL12 MRPS15 TBL2 CEP164 HSPG2 SMARCC1 RANBP1 TMEM258 DNAJC9 NCOA5 CHAF1A BRD9 RBM12 CENPV HILPDA CCDC59 SMC4 MECR KCNG3 TRIM24 RPL13 ADCY3 PSME3 POLR1A CMTM7 PARP2 PPAT BUB1 CD302 NASP AMD1 MCM4 SSR2 IPO13 RGS9 IFRD1 DDX41 B9D1 SNAP23 FIG4 MT1F TTC39B ARL2 CRTAP CHEK1 CCDC163 PKDCC LHX1 RTRAF PACC1 ATP6V0A2 TMED7-TICAM2 PITPNC1 MT2A C12orf56 DEPDC1 CSF1 RCN2 PA2G4 CDT1 RPS9 RPL27 WDR3 KIF7 ATRIP RPL6 TMSB10 SF3A3 KCNJ14 ITIH4 B3GALNT1 VPS16 LYAR TIMM9 RBM17 EXOSC7 CKB UQCC2 MYDGF HSP90AB1 NRG1 RRS1 RPS18 RPL26 RPSA HJURP HDHD5 TRMT1 PRMT3 TBL3 DARS2 RPAP2 TCHP PIP4K2B QTRT1 SORD STIP1 CDRT4 EIF2S2 CANX TYMS URI1 METTL1 SEH1L CEP78 MT1A LONP1 UTP4 ZNF138 CPSF4 MRPL39 CHRNA5 MCRIP1 ARL4D GINS2 GTPBP4 CHSY1 LYRM4 MCM7 SRSF1 STUM METTL3 NDUFAF3 RPS27L RHOB SLX9 LAMA4 ILF2 ALMS1 EIF1 WARS1 MYC ST8SIA5 SPTBN2 ECHDC3 CLUH NUDT1 NUDC PTTG1 UTP18 UCHL3 SLC2A14 MRE11 ALDOA CTU2 ST3GAL3 RPL18A KCNE3 KLF2 PSMB4 CENPI INHBB ABI2 NUP85 FAM107B CHCHD3 DNAJC11 LDLRAD3 PRR11 TMPO RPL36A PABPC4 PCDH17 PTPN2 ADAM28 CALR PRPF31 RSKR PES1 CCDC86 DOC2B TRAP1 CDCA8 IPO9 ELP4 LTV1 UBA5 SKIC8 HDAC7 REEP6 CCT6A DNAAF5 GCFC2 RDH13 KIF11 PGLYRP2 MCM10 RFWD3 PHF5A RPL23A ANXA1 GPR3 SKP2 DKC1 BCCIP MRPL22 FGB TGFB3 MTA1 GGCT NFE2L3 PRPF38A GANAB MAD2L1 MBD2 TRIP13 RPL11 ARHGDIA FUBP3 MND1 KNSTRN AHCY SNRPF MRPS26 RAP1GDS1 IQGAP1 HARS1 TPI1 CDCA4 TRMT61A VRK1 ANKS6 NACC1 ZNG1B PSIP1 EVL UBA52 SPRED1 POLR2E MRPL9 GNG4 ELOF1 CHCHD4 RPL29 IFT57 POP1 TFAP4 IGF1R KIF18B ADAMTS1 RCN1 ETV5 GTF3A PRMT1 RRP15 G2E3 PRMT5 BOP1 HNRNPC CCDC88C IFT88 SMN1 SURF2 VSIG1 MCM2 PTGES2 CDK1 BTF3 PSMD14 PPP1R14A KIF20A ADH4 RHBDF2 UBE2D2 GATAD2A RPL10 SLIRP RPS12 BEND6 RCC1 KIF4A LIMK1 POGLUT3 BYSL CCT2 SPATA13 FAM216A IMPDH1 GNL2 SF3A1 UCK2 F3 SHCBP1 CFTR PPIL1 PMM2 PRDM1 PHB1 PSMD3 ADAM15 NOL10 TAGLN2 WDR12 THOC1 CRISPLD2 PLEKHO1 CCDC183 KYAT3 MCC PSMC4 MT1X UQCRH RPS10 CEP152 AKR7A2 DHODH TOMM6 CDC25A GAL NHLRC2 PARL PLK4 FEN1 ALYREF FARSB ANG ANLN CHAC2 GNAZ PRTG YARS2 AUTS2 RABL6 CLSPN PBK UBE2T NME1 DUS3L DIMT1 MRPL58 HNRNPAB OPA1 HMMR RRP7A RAB5IF RGMB TACC3 NR4A2 ORM1 BAIAP2 MT1E DNPEP SNRPD3 SIX2 SLC16A9 BORA GCDH SSU72 TWNK SLC2A4RG SMN2 GLI4 VARS1 CDIN1 IL32 PREB DIS3L2 NDUFAF8 URB2 NUDCD1 AURKA PPP1R14B UBE2C NUTF2 RSL1D1 ORM2 EZH2 SHE UTP6 ENY2 AP1M2 MYCN RPS15A SLC16A6 CCT5 STIL SMARCD3 ASDURF RRM1 NUFIP1 PRPS1 MARS2 ETNK1 HAUS2 CKAP5 ARL6IP1 CDX2 PSMB2 DBF4 PSMB6

Column: ADVS-11-2307554-s010.xlsx-Table_6-Table_6_-_Gene_lists_defined_by_GO_terms_used_in_heatmaps
Genes (117): CYP3A5 CYP2A13 CRYZ UGT1A6 CYP2C18 CES2 CYP2A6 ARNT AS3MT RORA GSTM4 CYP2E1 UGT2B11 ACAA1 MGST1 CYP2R1 GSTO2 UGT2B15 HNF4A ABCC2 NAT1 UGT1A9 UGT1A1 UGT1A7 LPO UGT1A4 ALDH3A1 PTGS1 CYP26A1 GSTM1 PTGES3 SULT1A3 MGST3 GSTO1 EPHX1 AKR1C1 GSTA2 CYP2C9 CYP2C19 FMO1 GLYAT CYP2C8 CYP2U1 CYP2B6 CYB5B NQO2 CMBL GUK1 NR1I2 SULT1A1 CYP1A2 SULT1A4 MTARC2 GGT1 DPEP1 AHRR HSP90AB1 CYP1A1 GSTP1 FMO3 S100A12 AOC3 HEMK2 GSTA5 AKR7A3 CYP2D6 MTARC1 FMO2 CYP2S1 MGST2 CYP46A1 UGT1A5 GSTA3 ACY1 CYP2J2 UGT1A8 ARNT2 CYP2F1 GRIN1 CYB5R3 NAT2 SULT1B1 NQO1 CBR3 PON3 CYP26B1 UGT1A3 AIP GSTM3 SULT1A2 AHR BPHL AOC2 AADAC CYP1B1 ACY3 UGT1A10 ACSL1 CYP2W1 GSTM2 ACSM1 ACSM2B AOC1 CYP2D7 RORC POR UGT2B28 STAR CYP2A7 GSTA4 CYP3A4 AKR7L AKR7A2 GSTA1 CES1 CYP3A7 CES3

Column: ADVS-11-2307554-s010.xlsx-Table_6-Unnamed_1
Genes (251): PPARGC1A NR1H4 NCOR1 ADIPOR1 CACNA1H PPARD CYP46A1 NR4A3 SCAP AKT1 CYP4F11 HSD17B3 PDK3 PSME1 ERFE PSMB9 NCOR2 FABP1 TWIST1 GOT2 CYP4F12 BHMT CEACAM1 PPARA PSMB10 MFSD2A NQO1 PSMD11 PSMB4 BMP6 SIRT4 CYP11B1 MLYCD PDK1 PSMB11 PIBF1 ACADL ATCAY CYP11B2 COQ7 COQ9 PSME2 TPI1 PLIN5 WNT4 CAV1 PNKD CES1 PSMA4 SLC22A13 DGKQ APOC2 PSMC3 AFMID COMT IDO1 ADM PSME4 NFE2L1 DKK3 PDPR HAGH PSME3 CYP7A1 PRKAG2 AKR1C1 BMP2 ABCD1 AKT2 SIRT5 PSMC1 ADIPOR2 FABP3 ADIPOQ APPL2 PDSS2 MID1IP1 PDP2 UBIAD1 SOX9 GIP OXCT1 PSMD5 RGN COQ3 IRS1 DGAT2 PPARG PSMB1 COQ5 PLA2G3 TYSND1 AVPR1A TREX1 BMP5 AKR1C2 FSHB IDO2 IL1B ABCD2 ERLIN2 CYP4F2 GPD1 GPD2 AZIN1 PROX1 KYNU AFP LHB AKR1C3 AKR1B10 ODC1 CLN3 RDH10 OAZ3 PARK7 CYP19A1 PSMA7 DKKL1 CYP17A1 CYP11A1 AADAT APOA5 PSMB3 ERLIN1 PANK2 MTOR DHRS4 SRD5A2 PPTC7 GHSR PSMD9 CBR4 FDXR CNR1 UGT1A8 CPT1A COQ8B NDUFA9 ACMSD LPGAT1 PSMA2 ALDH8A1 ADH4 PRKAB2 AKR1B1 OAZ2 NR1H3 FGFR4 PSMA5 INSIG1 PRKCE PDK4 PSMC5 CYP2B6 NR1H2 SRD5A1 PDP1 COQ8A PRKAA2 PSMF1 PSMD13 OAZ1 PSMD3 SLC45A3 EGR1 AKR1A1 PTGS2 AKR1C4 PSMB8 PDSS1 PSMB5 FABP5 LONP2 PSMD8 INSIG2 KYAT3 COQ10A ELOVL5 REST MLXIPL KDSR SREBF1 PDK2 PSMD1 PSMA8 ATP2B4 PSMA6 ABCB11 CLCN2 PSMD6 CBR3 WDTC1 APOA1 PSMA3 MALRD1 PSMD4 SIRT1 PSMA1 PSMD7 STARD3 CRYZL1 CD74 KMO GSTZ1 ANXA1 STARD4 PSMD10 PSMC2 ETFBKMT ACADVL IRS2 FGF19 APOC1 H6PD PSMB7 CYP4F3 METTL27 NMT1 COQ4 PSMC6 BRCA1 PSMB2 COQ10B DHRS9 APOA4 COQ6 HPGD APOC3 SLC7A11 EIF6 NR1D1 PSMC4 STAT5B COQ2 PSMB6 KYAT1 ACACB PSMD14 HMGCR AIFM2 AVP TDO2 STAR TRIB3 PSMD2 INS AKR7A2 PSMD12 GLO1 SLC7A7

Column: ADVS-11-2307554-s010.xlsx-Table_6-Unnamed_2
Genes (335): CAD GLYATL1B TARS2 IYD GAD1 PSMD13 PSMA6 PSMB7 CARS2 SERINC5 FOLH1 NIT2 GLYAT BLMH PSMB10 MRI1 PPA1 ATP7A PSMD8 PRODH2 PSMC2 KYNU HSD17B10 GPT CARNS1 DGLUCY ATCAY PSMB3 PPA2 VARS2 HGD SLC1A3 ADO FPGS GSTZ1 IARS1 AUH GLUL TAT PEPD PSMB2 GADL1 PSMD4 HMGCL WARS2 SLC25A44 SLC25A21 SLC25A12 DIO1 SDSL GLS HNMT TPH2 HMGCLL1 AZIN1 CPS1 MAT1A PSMD1 ACADSB PSME3 PSMD10 CSAD SEPHS2 MCCC2 PRODH MTHFR GFPT1 AARS2 SLC39A8 GOT1L1 PTS PSMA5 DDO OAT SARDH GOT1 AIMP2 ADI1 TXN2 SDS PARS2 ODC1 SEPHS1 LARS1 AHCY MECP2 PSMA7 PSMC3 TARS3 NOS2 SERINC3 ALDH4A1 KMO SLC7A11 ACY1 UPB1 FARSB MMUT MTHFD2L MTRR ABAT GLUD2 RARS1 AASDH PSMD5 PSMD9 OGDH DDC IARS2 BCAT2 HAL CARS1 SLC16A2 AARS1 THAP4 ACAD8 ADHFE1 PSMD7 HAAO BCKDHA NOX4 AFMID BCKDK ALDH8A1 NR1H4 PYCR2 MARS2 HIBADH ACAT1 ENOPH1 BHMT2 WARS1 PAH QARS1 FAH AADAT GATC FTCD GART DPYD NQO1 PSMF1 GOT2 THNSL2 CLN3 DCT KYAT3 KARS1 SCLY GCAT NOS1 GCDH DDAH1 NOXRED1 UROC1 NAALAD2 CRYM GLYATL1 GCLC ATF4 EPRS1 PSMD12 IVD IDO1 ASL AMT PFAS PSMD14 MTR EEF1E1 HARS2 PARK7 TST PSMA4 PSMC1 GFPT2 AASDHPPT PSMA1 ART4 LARS2 GCLM GGT5 APIP PSMB1 GNMT AGMAT GSS PSMD2 ASPG PYCR1 CTNS HARS1 CBS HIBCH RIMKLB PSMC5 PSMC4 GCSH TARS1 DPEP1 BPHL RIMKLA ASPA DPYS OAZ1 RIDA GMPS MPST PCYOX1 GAD2 PSMB6 AARSD1 FARS2 PHYKPL PSMC6 PSMB8 CDO1 MSRA IDO2 HYKK ENOSF1 AMDHD1 KYAT1 ALDH18A1 NARS1 PHGDH PSME1 SLC7A7 TYR PSMB4 ASRGL1 BAAT ARG2 AGXT2 PCBD1 NOS3 SARS1 AGXT PPAT QDPR PCYOX1L PSMB11 SHMT2 TDO2 DARS1 MTHFD1 HACL2 ASS1 ATP2B4 PSMA3 BCKDHB MTHFS HOGA1 SIRT4 MARS1 YARS1 ADSS1 PM20D1 NAGS PSMB9 PSMD11 ACCS ASNSD1 DAO PEMT GARS1 PSME4 COMT HPD BCAT1 GPT2 ALDH5A1 HNF4A OAZ3 SEPSECS PSAT1 AZIN2 PYCR3 AIMP1 OAZ2 DLST ASPNAT CARNMT1 INS ALDH7A1 DDAH2 SMS IL4I1 PLOD2 FARSA TH MCCC1 GLDC FN3K BHMT SRR PSPH PSMD3 GGT1 DARS2 NARS2 GLUD1 TPH1 DLD GATB CTH ACMSD AASS VARS1 DALRD3 PLOD3 PIPOX PPM1K YARS2 SHMT1 PSMD6 ARG1 OTC GLS2 ALDH6A1 PSME2 SARS2 CTPS2 HDC PSMA2 EARS2 ASNS QRSL1 PSMB5 DBT PSMA8 RARS2 CTPS1 MTAP ADSS2

Column: ADVS-11-2307554-s010.xlsx-Table_6-Unnamed_3
Genes (279): BCAT2 HAL LIPE FAH LPIN2 BLMH GLYATL2 MLYCD IDNK DBT SLC9A1 ETFDH PCCA ACAD10 CEL ABHD3 ECI1 AUH OGDH ACACB HADHA DDO HDC CYP4F2 DLST AMACR ALDH6A1 NOS2 HEXA GLUL KYAT1 CYP26C1 AMDHD1 AKR1D1 MPST CEMIP2 ACAT2 QDPR PIPOX CNR1 PECR FAAH GUSB CSAD IRS1 ACADM MTRR PCK1 ABCD2 IL4I1 LYPLA2 SLC25A44 MTOR THNSL2 CPT1C MAT1A PCYOX1L AADAT CDO1 CYP4F3 AMDHD2 ACSF3 ACOX1 HYAL1 PPARA MCAT HSD17B4 HSD17B10 FABP1 HGD LPIN1 PHYKPL CEMIP PAH CYP4F12 AMT ACADSB OTC CPT1B HACL2 ACAT1 GPT2 ACBD5 CYP26B1 AGXT2 NAGK ALDH1L1 MFSD2A RENBP ADTRP MCEE ABHD16A CPT1A GLS CYP4A11 PHYH ABHD1 SLC25A21 CTH AASS ENOSF1 SHMT1 PON3 HNMT HYAL3 PCYOX1 XYLB HIBADH PON1 ACADL AHCY AIG1 DECR1 HEXB TXN2 PCCB ALDH5A1 HAO2 ETFA SORD UROC1 MCCC1 PPAT ALDH8A1 ATP2B4 ALDH3A2 TDO2 ECH1 ACOX3 ACAD8 ABCD1 HPGD CBS CYP4F11 NUDT7 NOS3 AKR1A1 PRODH2 CD44 MMAA HMGCLL1 TYSND1 DDAH2 AKT1 CRYM QPRT ACADVL ACOT8 GADL1 PEX2 AKT2 PLA2G15 NPL HYAL2 ARG1 HIBCH CROT KYNU NOS1 ECHS1 IVD BCKDHB LEP ADHFE1 STAB2 PLIN5 GOT1 ALDH1L2 ACMSD SULT2A1 IDO2 CRABP1 ACAA1 HPD GNPDA1 ASPA KMO BCKDHA MECR BCKDK SARDH HMGCL ABCB11 FTCD LDHD ACOT4 ACOX2 PGD BCAT1 CRAT GCSH GOT2 PCBD1 ABCD3 TGFB1 LYVE1 ABCD4 AGXT GPT SHMT2 CYP2W1 HAAO GLS2 CHP1 RIDA GNPDA2 HADHB DECR2 LPIN3 MTHFS CYP26A1 ACADS NUDT19 HAO1 HMMR ABHD10 MMUT GAD2 OAT ECHDC2 FGF2 GLUD2 ECHDC1 GAD1 SCP2 ACAA2 ADIPOQ SDSL TST IDUA ARG2 SESN2 SLC27A2 CRYL1 GCAT SLC27A4 HADH GLDC GCDH IDO1 TWIST1 DDAH1 ASRGL1 GLUD1 ACOXL DAO HOGA1 ABAT ADO BDH2 ETFBKMT GSTZ1 DLD ECI2 PRODH PPARD AFMID PEX13 DCXR PPM1K CARNS1 PEX7 ALDH7A1 PCK2 ETFB IRS2 ABHD2 CPT2 LONP2 MCCC2 CARNMT1 HACL1 ALDH4A1 EHHADH TAT ACAD11 SLC25A17 SDS HYKK
